Paper: PMC8377611
Source: Rummagene, which extracts columns of genes from supplementary tables. Genes are given as human symbols even where the study used another organism, and not in the table's order.

Column: v1.xml-Table_4-Target
Genes (7): CD47, BTK, EZH2, TNFRSF8, CD19, BCL2, XPO1
